Paper: PMC12050992
Gene lists read by software from the paper's tables and supplementary files (Rummagene). Names were converted to human gene symbols, whatever the organism studied; row order is not kept.

Column: PAI-36-e70100-s001.docx-0-Gene
Genes (6): TBX1, BTK, FOXN1, TCF3, CD3E, IGLL1
